Paper: PMC12465895 (part 3 of 4)
Source: Rummagene, which extracts columns of genes from supplementary tables. Genes are given as human symbols even where the study used another organism, and not in the table's order.

Column: 40659_2025_641_MOESM5_ESM.xlsx-S14_TG_Set_1_Down_14-Unnamed_7
Genes (2033): AASDHPPT, AATF, ABCB1, ABCB10, ABCE1, ABCF2, ABL1, ABRACL, ABRAXAS2, ABT1, ACAA2, ACER2, ACER3, ACOT12, ACP1, ACP2, ACSL4, ACTC1, ACTL8, ACTN4, ACVR1, ACVR2A, ADAM12, ADAM9, ADAP2, ADIPOR2, ADO, ADORA2B, ADPGK, ADPRHL1, ADRB1, AEN, AFF4, AFG2A, AGAP1, AGBL3, AGGF1, AGO1, AGO2, AGPAT5, AGTRAP, AHCTF1, AIMP1, AK2, AKAP12, AKAP17A, AKIRIN1, AKR1A1, AKT1, AKT2, AKT3, ALDH16A1, ALDH1B1, ALDH9A1, ALG10B, ALG9, AMBRA1, AMER1, AMFR, AMZ1, ANAPC5, ANG, ANGPTL3, ANKRA2, ANKRD11, ANKRD13C, ANKRD17, ANKRD26, ANKRD42, ANKZF1, ANO3, ANPEP, ANTXR2, ANXA1, AP1G1, AP2A1, AP2S1, AP3S1, APC, APEH, APLP2, APOE, ARF6, ARG1, ARGFX, ARHGAP39, ARID3A, ARL14, ARL15, ARL17B, ARL2BP, ARL4C, ARL6IP1, ARL6IP4, ARPC5, ARPP19, ARRB1, ASB3, ASCC3, ASXL2, ATAD5, ATCAY, ATF1, ATF3, ATF7IP, ATG12, ATG2B, ATG5, ATL2, ATL3, ATM, ATOX1, ATP1A1, ATP1B3, ATP2A2, ATP6V0E2, ATP6V1B2, ATP6V1C1, ATP8A2, ATP8B3, ATRX, ATXN10, AVEN, AVL9, AZIN1, AZIN2, B2M, B4GALT1, B4GALT5, BAAT, BACE1, BACH2, BAG4, BAHD1, BAMBI, BAX, BAZ1B, BBC3, BBS10, BCKDHA, BCL11A, BCL11B, BCL2, BCL2L11, BCL9, BDNF, BDP1, BECN1, BEND3, BEND5, BFAR, BHLHE41, BICD1, BLMH, BLOC1S6, BLTP3A, BMS1, BNIP3L, BRCA1, BRD1, BSDC1, BTBD1, BTBD7, BTD, BTF3, BTF3L4, BTG2, BTLA, BTN3A3, BUB1, C11orf24, C12orf76, C1D, C1QBP, C1QTNF3, C1QTNF6, C1orf21, C21orf91, C2CD5, C5orf15, C6, C8orf76, CABIN1, CACNA1E, CACNB1, CAD, CADM3, CAMK2B, CAMK4, CAMKV, CAMSAP1, CAMSAP3, CAND1, CAPN2, CARS1, CARS2, CASP3, CASP8, CAST, CAT, CAV2, CAVIN3, CBFB, CBR1, CBX1, CBX2, CBX3, CC2D2A, CCAR1, CCDC117, CCDC25, CCDC38, CCDC59, CCDC71L, CCDC80, CCDC83, CCDC86, CCDC9B, CCN1, CCNA2, CCND2, CCNE1, CCNE2, CCNF, CCNL1, CCNT2, CCPG1, CCR4, CCSAP, CCT4, CCT6A, CD164, CD274, CD276, CD2AP, CD300LB, CD44, CD46, CD99, CDC123, CDC20, CDC23, CDC37L1, CDC42, CDC42SE1, CDC5L, CDC7, CDC73, CDCP1, CDH1, CDH2, CDK13, CDK17, CDK5R1, CDK6, CDK7, CDKL2, CDKN1B, CDT1, CDV3, CEBPG, CECR2, CELF1, CELSR3, CEMIP2, CEP192, CEP350, CEP55, CEP68, CEP72, CEPT1, CFAP418, CFAP91, CFDP1, CGGBP1, CGN, CHD1, CHIC2, CHMP2A, CHST11, CHST15, CHTOP, CIAO2A, CIRBP, CKAP5, CLCC1, CLDN23, CLDN9, CLEC12B, CLEC4D, CLK1, CLPTM1, CLSTN1, CLSTN2, CMTM4, CNBP, CNDP2, CNEP1R1, CNOT4, CNOT6, CNOT6L, CNOT9, CNP, CNPY4, COG2, COG8, COL10A1, COL15A1, COL1A2, COL21A1, COL3A1, COL4A1, COL4A2, COL4A5, COL5A2, COL6A2, COL7A1, COLEC10, COLEC12, COMMD2, COPS7A, COPS7B, COPS8, CORO1C, COX10, COX17, COX6A1, COX7A2L, COXFA4, CPEB4, CPNE8, CPOX, CPSF1, CPSF3, CPSF4, CRAMP1, CREB5, CREBL2, CREBZF, CREG1, CREM, CRK, CRNKL1, CRYBG1, CSDE1, CSNK1A1, CSNK1G1, CSNK1G2, CSNK1G3, CSRNP2, CSRP2, CTNNB1, CTNNBIP1, CTNND1, CTPS1, CTSL, CUEDC2, CWC25, CXCL11, CXCL5, CXorf38, CYP24A1, CYP4V2, DAG1, DAGLB, DARS2, DBF4, DBN1, DCAF12, DCAF16, DCAF4L1, DCAF5, DCBLD2, DCTN4, DCUN1D1, DDAH1, DDB1, DDIT4, DDX10, DDX19A, DDX21, DDX39B, DDX42, DDX50, DDX55, DECR1, DEK, DENND4B, DENND5A, DENND6A, DEPDC1, DEPTOR, DERL1, DESI1, DGCR8, DGKH, DHPS, DHX33, DHX36, DHX40, DHX8, DICER1, DIDO1, DLC1, DLG3, DLGAP5, DNAAF5, DNAJA1, DNAJA4, DNAJB1, DNAJC2, DNAJC21, DNAJC27, DNAJC3, DNAJC30, DNAJC8, DNASE2, DNMT1, DNMT3A, DNMT3B, DOCK3, DOCK7, DOT1L, DPY19L1, DPY19L3, DPYSL5, DROSHA, DSC2, DSEL, DSG2, DSP, DSTYK, DTL, DUS3L, DUSP2, DUSP8, DYNC1LI1, DYNLT1, DYNLT3, DYRK1A, DYRK3, E2F2, ECH1, ECHS1, EDC3, EDRF1, EED, EEF1A1, EEF1D, EEF2, EEIG2, EFHD2, EFL1, EFNA3, EFR3B, EGFR, EIF1, EIF2A, EIF2B1, EIF2B4, EIF3B, EIF3C, EIF3G, EIF4G2, EIF5, ELAPOR2, ELF2, ELK1, ELL2, ELMOD2, ELOVL5, EMB, EMC2, EMC3, EMC8, EML4, EMP1, ENPP2, ENPP4, ENPP5, ENTPD1, ENTPD4, ENTPD5, EOGT, EP300, EPB41, EPB41L4B, EPG5, EPGN, EPHA2, EPHX2, ERCC3, ERCC8, EREG, ERG, ERI1, ERI2, ERLIN1, ERN1, ERP44, ESR2, ESRRA, ESYT1, ETNK1, ETS1, ETS2, ETV6, EXOC2, EXOC5, EXOG, EXOSC10, EXT1, EYA2, EZH2, EZR, FAAP100, FAF2, FAHD2A, FAM107B, FAM117B, FAM177A1, FAM193A, FAM217B, FAM47E, FAM53C, FAM81B, FAM8A1, FAM91A1, FANCF, FANCL, FASN, FBLN1, FBN1, FBN2, FBXL3, FBXL5, FBXO40, FBXO42, FBXO45, FBXO47, FBXO5, FCHO2, FDX1, FEM1B, FGA, FGB, FGF2, FGFR2, FGG, FIBP, FICD, FIGN, FIZ1, FJX1, FKBP14, FKBP15, FKTN, FLCN, FLT1, FMC1-LUC7L2, FMNL3, FNDC3B, FNIP1, FNIP2, FOCAD, FOS, FOXA1, FOXA2, FOXD1, FOXG1, FOXK2, FOXL2, FOXM1, FOXN2, FOXN3, FOXO1, FOXP1, FOXP4, FOXRED2, FPGT, FRAT1, FRAT2, FREM2, FRG1, FRK, FRS2, FRY, FSCN1, FUCA1, FUNDC2, FUT4, FXN, FXR1, FXR2, FYCO1, FYTTD1, FZD4, FZD5, FZD6, G2E3, G3BP1, G6PC2, GAB1, GAB2, GABARAPL2, GABRA2, GABRG1, GALNT1, GALNT10, GALNT7, GAPDH, GAREM1, GAS2L3, GATAD2B, GATC, GBP2, GCC2, GCK, GCLC, GCSAM, GCSAML, GDNF, GDPD1, GEM, GFPT2, GGA3, GGCT, GGPS1, GIGYF1, GINS1, GJA1, GK5, GLCE, GLDN, GLG1, GLIPR1, GLMN, GLO1, GLRX, GLRX3, GMDS, GMFB, GNA13, GNAI1, GNAI2, GNAL, GNAS, GNB4, GNE, GNG12, GNG2, GNG5, GNL1, GOLGA1, GOLGA4, GOLGA7, GOLGA8B, GOLIM4, GOLM2, GPC5, GPD2, GPR75-ASB3, GPR78, GPRC5A, GRAMD2B, GRIK5, GRM3, GSK3B, GSTO1, GTF2E2, GTF2H1, GTF2H2, GTF2H2C, GTF3C4, GUCD1, GUCY1A2, GUCY1B1, GXYLT1, H1-0, H1-1, H1-2, H1-4, H2AZ1, H2BC11, H2BC12, H2BC17, H3C15, H6PD, HABP4, HADH, HAGH, HAT1, HAUS6, HBEGF, HCAR1, HCAR2, HDAC1, HDGF, HDHD3, HECTD1, HECW1, HELZ, HEMK1, HES2, HGF, HHIPL1, HHLA2, HIC2, HIF1A, HINT3, HIVEP3, HK1, HLA-B, HMGA2, HMGCR, HMGCS1, HMGXB4, HMOX2, HNF4G, HNRNPA1, HNRNPA1L2, HNRNPC, HNRNPH1, HNRNPL, HNRNPM, HNRNPR, HNRNPU, HOXA11, HPSE, HRH4, HS3ST1, HSD17B12, HSP90AB1, HSPA13, HSPA5, HSPA6, HSPE1-MOB4, HUWE1, HYCC1, HYCC2, HYPK, ID2, ID3, ID4, IDH1, IER3IP1, IER5, IFNAR2, IFNE, IFNG, IFNGR2, IFRD1, IFRD2, IFT70A, IFTAP, IGF2BP3, IGFBP1, IKBIP, IKBKB, IKZF2, IL12RB2, IL1A, IL21R, ILF3, INPP5F, INSIG1, INTS11, INTS6, INTU, IP6K3, IQCB1, IREB2, IRF2, IRF2BP2, ISG20L2, ITGA3, ITGA5, ITGA6, ITGB1, ITGB3, ITGB4, ITGB8, ITM2B, ITPKB, ITPRIP, ITPRIPL2, ITSN2, JADE2, JADE3, JAK1, JCAD, JDP2, JMJD1C, JOSD1, JPT2, JUN, JUNB, JUND, JUP, KBTBD2, KBTBD6, KCNJ6, KCNK10, KCNN1, KCNN3, KCNN4, KCTD12, KCTD15, KCTD5, KCTD6, KDM3A, KDM3B, KDM4C, KDM5B, KDM6B, KDR, KIAA1549, KIAA1549L, KIAA1671, KIDINS220, KIF11, KIF14, KIF18B, KIF21A, KIF5B, KIF6, KIT, KLF10, KLF14, KLF4, KLF9, KLHDC10, KLHDC3, KLRD1, KMT2A, KMT2C, KMT5A, KMT5C, KNSTRN, KPNA1, KPNA2, KPNA4, KPNA6, KPNB1, KRAS, KREMEN1, KRT222, KRT3, KRT6B, KRT7, KRT77, KRT85, KRTAP5-6, KRTAP5-9, KY, LAIR1, LAMC1, LAMC2, LAPTM4A, LARP1, LARP4, LARP4B, LBP, LBR, LCLAT1, LCOR, LCP1, LDHA, LDHD, LDLR, LHFPL2, LIF, LIFR, LIG3, LIMA1, LIMCH1, LIMS1, LIN28B, LIN54, LIN7C, LLGL1, LMBR1L, LMNB1, LMNB2, LNPEP, LOX, LPCAT1, LRCH1, LRP6, LRPAP1, LRRC2, LRRC41, LRRC42, LRRC8B, LRRC8C, LRRC8D, LRRFIP1, LRRN1, LSM1, LSM12, LSM14A, LSM3, LSS, LTN1, LUC7L2, LVRN, LY6K, LYPLAL1, MACF1, MAK16, MALT1, MAML1, MAN1A2, MAN2B1, MAP1B, MAP1LC3B, MAP1LC3B2, MAP2K3, MAP3K21, MAP3K4, MAP4K4, MAP7D1, MAPK1, MAPK14, MAPK8, MAPK9, MAPKBP1, MARCHF4, MARCHF5, MARCHF6, MARCKSL1, MAST3, MAT2A, MATCAP2, MATR3, MAVS, MAZ, MBNL2, MBNL3, MBTD1, MCCC2, MCL1, MCOLN2, MDH1, MDM4, MDN1, ME3, MEAF6, MEAK7, MECP2, MED10, MED13, MED15, MED29, MED4, MED6, MED8, MEF2A, MEGF9, MESD, MET, METTL15, METTL21A, MFAP2, MFAP3, MFF, MGAT4A, MGMT, MGST2, MIA3, MIB1, MIDEAS, MIER3, MINDY2, MKRN3, MLEC, MLF2, MLH1, MLH3, MLLT11, MLXIP, MMAB, MMP15, MMP16, MMP2, MMP24, MMS19, MOB1A, MOB3A, MOB3B, MOB4, MOGAT1, MON1B, MORC3, MORF4L1, MORF4L2, MOSPD2, MPDU1, MPP2, MRE11, MRFAP1, MRM3, MRO, MRPL28, MRPL42, MRPL45, MRPS15, MRPS21, MRPS5, MRTFB, MSANTD4, MSH6, MSL2, MSL3, MT-ATP6, MT-CO1, MT-CO3, MT-CYB, MT-ND5, MTA2, MTDH, MTF2, MTHFD2, MTMR7, MTMR9, MTOR, MTR, MTRF1L, MTSS2, MTX3, MXD1, MYBL2, MYC, MYCN, MYLIP, MYO10, MYO19, MYO1B, MYO3A, MYORG, MYSM1, MZT1, MZT2B, N4BP2, NAA10, NAA15, NAA40, NACC2, NAP1L1, NAPG, NASP, NBPF1, NBPF10, NBPF11, NBPF12, NBPF14, NBPF15, NBPF3, NCAM1, NCAPD2, NCAPD3, NCEH1, NCMAP, NCOA3, NCSTN, NDE1, NDEL1, NDFIP1, NDUFA12, NDUFA2, NDUFA7, NDUFAF1, NDUFB6, NDUFV3, NEDD4L, NEDD9, NEK2, NEMP2, NENF, NEUROD1, NFAT5, NFATC3, NFKBIA, NFKBID, NFU1, NGLY1, NHERF2, NHSL2, NHSL3, NIBAN2, NID1, NIFK, NIN, NIP7, NKAPD1, NKIRAS2, NLK, NMT1, NOL10, NOL8, NOP14, NOTCH1, NPR3, NPTN, NR2F2, NR2F6, NR4A3, NR6A1, NRBP1, NRP1, NSD1, NSRP1, NT5C1B, NT5C2, NT5C3A, NT5E, NTRK2, NTRK3, NUAK1, NUCB1, NUCLEOLIN, NUDT13, NUFIP2, NUMB, NUP42, NUP50, NUP62, NUP98, NVL, NXN, NXT1, OCIAD2, ODAPH, OGDH, OGFOD1, OIP5, OLFML2A, OPHN1, ORAI1, ORC5, OSBPL8, OTUD4, OTULIN, P2RX7, P3H1, P4HA2, PABPC1, PABPC4, PAFAH1B2, PAICS, PAIP1, PAIP2, PAK1IP1, PAK4, PAK5, PALM2AKAP2, PAQR5, PAWR, PBRM1, PCDH10, PCGF1, PCGF5, PCMTD2, PCNA, PCNP, PCNT, PCSK2, PDAP1, PDCD10, PDCD5, PDCL, PDE11A, PDE7A, PDGFRB, PDHX, PDIA6, PDLIM7, PDPK1, PEDS1, PEDS1-UBE2V1, PEG10, PER2, PES1, PEX11B, PGAM1, PGGT1B, PGK1, PGM1, PGM3, PGPEP1, PHACTR2, PHC3, PHEX, PHF10, PHF13, PHF8, PHIP, PHLDA2, PHLDB2, PHTF2, PICALM, PIGG, PIGS, PIK3C2A, PIK3C2B, PIK3CD, PIK3R2, PIM3, PIP4K2B, PKIA, PKM, PKP2, PLA2G4A, PLA2G4D, PLAAT3, PLAAT4, PLAG1, PLAGL2, PLCE1, PLEKHA2, PLEKHG4, PLEKHH2, PLEKHM3, PLEKHO2, PLIN2, PLIN3, PLPP4, PLS1, PLS3, PLSCR1, PLXNA1, PLXNB2, PMEPA1, PNMA1, PNMA2, PNP, PNPLA3, PNPO, PNRC1, PODXL, POGLUT3, POLA2, POLD3, POLE3, POLL, POLR1B, POLR1G, POLR2B, POLR2C, POLR2D, POLR3E, POLR3H, PON2, POTED, PPA1, PPARD, PPARGC1B, PPCS, PPHLN1, PPID, PPIG, PPIP5K2, PPL, PPM1B, PPM1D, PPM1F, PPOX, PPP1CC, PPP1R10, PPP1R12A, PPP1R13B, PPP1R14C, PPP1R15B, PPP1R2, PPP2R1B, PPP2R2A, PPP2R2B, PPP2R5C, PPP3CA, PPP3CB, PPP3R1, PPP4R2, PPP4R3A, PPRC1, PPT1, PPTC7, PPY, PRDM1, PREPL, PRKAA1, PRKAB2, PRKAG1, PRKAR1A, PRKCD, PRMT1, PRNP, PROCA1, PRP4K, PRPF19, PRPF38A, PRPF40A, PRPF8, PRPSAP1, PRR3, PRRT2, PRSS21, PSAT1, PSMA2, PSMD13, PSMD2, PSMD3, PSMD4, PSMD7, PSMD8, PSMD9, PSME1, PSME3IP1, PSME4, PSMF1, PTAR1, PTBP2, PTGES3, PTGFRN, PTGS2, PTMS, PTP4A1, PTPMT1, PTPN13, PTPN6, PTPN9, PTPRK, PTRH1, PTTG1, PUM1, PUM3, PURB, PURG, PYCR2, PYROXD1, QKI, QRFPR, QRICH1, QTMAN, R3HDM4, RAB10, RAB11A, RAB12, RAB14, RAB21, RAB27B, RAB2A, RAB30, RAB31, RAB34, RAB35, RAB38, RAB3GAP1, RAB3IP, RAB40C, RAB5IF, RAB6A, RACK1, RAD23B, RAET1L, RAF1, RAG1, RALA, RALGDS, RALY, RAN, RANBP1, RANBP10, RANBP2, RAP1B, RAPH1, RARS2, RASGRP3, RASSF1, RBBP7, RBFOX1, RBFOX2, RBM10, RBM27, RBM34, RBM43, RBM5, RBM8A, RBMS1, RBMS2, RBMS3, RBPJ, RCAN3, RCC1L, RDX, RECK, RECQL, REEP5, RELA, RETREG2, RETSAT, REV3L, REXO1, REXO4, RFK, RFT1, RFX7, RGMB, RGR, RGS17, RHBDD1, RHOB, RHOF, RIF1, RIMOC1, RIMS3, RIMS4, RIOK3, RNASEH1, RNASEL, RND3, RNF111, RNF113A, RNF122, RNF135, RNF138, RNF141, RNF146, RNF149, RNF167, RNF19A, RNF2, RNF217, RNF220, RNF38, RNF4, RNF6, RNPEP, ROCK2, RPA1, RPA2, RPF2, RPH3AL, RPL14, RPL18A, RPL22, RPL24, RPL27, RPL27A, RPL29, RPL32, RPL36, RPL4, RPL5, RPL9, RPLP0, RPLP1, RPN2, RPP14, RPP40, RPRD1A, RPRD1B, RPS17, RPS2, RPS21, RPS24, RPS26, RPS3, RPS4X, RPS7, RPUSD4, RRAD, RRM2, RRP15, RRP1B, RSL1D1, RSRC1, RSRC2, RSU1, RTL6, RTP4, RUBCNL, RUNDC1, RUNX2, RYBP, S100PBP, SACS, SAE1, SAMD15, SAMD4B, SAMD9, SAMHD1, SAMTOR, SAP30BP, SASH1, SAT1, SAT2, SBF1, SCAF1, SCAF11, SCFD1, SCGB2A2, SCIMP, SCML2, SCP2, SCRIB, SCYL1, SCYL3, SDC3, SDCBP, SDE2, SEC11A, SEC11C, SEC23A, SEC24A, SEC24B, SEC31A, SEC61A2, SEC62, SECISBP2L, SELENOI, SELENOT, SEMA6A, SENP2, SEPTIN11, SEPTIN7, SEPTIN8, SEPTIN9, SERP1, SERPINA12, SERPINB5, SERPINC1, SERPINE1, SERPINE2, SERPINH1, SETD2, SETD3, SETD5, SETD6, SETD7, SF1, SF3B3, SFT2D2, SFXN1, SGCD, SGK1, SGPL1, SGSH, SGTA, SH3BP5, SH3D19, SH3GL1, SH3GLB1, SH3PXD2A, SH3TC2, SHC2, SHMT2, SHROOM3, SIGLEC14, SIGLEC9, SIKE1, SIN3B, SINHCAF, SIRT1, SIX4, SKIDA1, SKP2, SLAIN2, SLC12A2, SLC12A4, SLC13A4, SLC15A4, SLC16A1, SLC1A1, SLC1A2, SLC25A13, SLC25A37, SLC26A7, SLC28A1, SLC29A1, SLC29A2, SLC2A14, SLC30A1, SLC30A10, SLC30A4, SLC30A6, SLC30A7, SLC33A1, SLC35C1, SLC35E3, SLC35F5, SLC35G2, SLC38A1, SLC38A2, SLC38A5, SLC38A7, SLC38A9, SLC39A10, SLC44A1, SLC4A1, SLC4A10, SLC4A1AP, SLC4A7, SLC6A6, SLC7A5, SLC7A6, SLFN5, SLITRK4, SLTM, SMAD1, SMAD3, SMAD4, SMAD5, SMARCA1, SMARCA2, SMARCA5, SMARCC2, SMCHD1, SMCR8, SMN1, SMN2, SMURF2, SMYD4, SNAI1, SNRNP27, SNRNP35, SNRNP40, SNX24, SNX3, SNX6, SOAT1, SOBP, SOCS1, SOCS3, SOD2, SON, SOS2, SOWAHC, SOX12, SOX4, SP1, SP4, SPARC, SPCS3, SPECC1, SPECC1L, SPEN, SPIN4, SPIRE1, SPRED2, SPRTN, SPRYD7, SPTLC1, SPTY2D1, SREK1IP1, SRGAP2, SRP19, SRP54, SRPK1, SRPRA, SRRM2, SRSF10, SRSF11, SRSF2, SRSF3, SRSF6, SRSF7, SRSF9, SS18L1, SSR2, ST13, ST3GAL5, STAG2, STARD8, STAU1, STC2, STK11, STK24, STK25, STK35, STK38, STMN1, STMP1, STOX2, STRIP1, STRN, STUB1, STX12, STX16, STX7, STXBP4, SUCLA2, SULT1C4, SUMO1, SUMO2, SUPT16H, SURF2, SYNGR2, SYPL1, SYT2, TAB1, TAB2, TAB3, TACR3, TADA3, TAF1C, TAF1D, TAF4B, TANK, TAOK1, TAPBP, TARBP1, TARDBP, TARS3, TBC1D10B, TBC1D19, TBC1D4, TBC1D8, TBC1D9B, TBCA, TBCB, TBK1, TBPL1, TCOF1, TCP1, TDG, TEF, TELO2, TENT4B, TERF2IP, TES, TESPA1, TET1, TET2, TEX15, TEX261, TEX35, TFAM, TFAP2B, TFAP2C, TFDP1, TGFA, TGFBI, TGFBR3, TGIF1, TGIF2, TGM2, THAP2, THBS1, THEM4, THOC1, THOC5, THUMPD1, TIAL1, TIAM1, TICAM2, TIMM17A, TIMM44, TIMM9, TIPRL, TLCD3A, TLE4, TLX3, TM4SF5, TM9SF1, TMCC2, TMED1, TMED2, TMED3, TMED5, TMED7, TMEM106B, TMEM11, TMEM132A, TMEM135, TMEM158, TMEM161B, TMEM18, TMEM183A, TMEM184C, TMEM186, TMEM192, TMEM237, TMEM242, TMEM59, TMEM64, TMEM87A, TMPO, TMPRSS15, TMTC3, TNFAIP2, TNFRSF10A, TNFRSF10B, TNFRSF10D, TNFSF13B, TNPO3, TNRC18, TNRC6A, TOM1, TOMM5, TOP1, TOP2A, TOR1AIP2, TP53, TPBG, TPI1, TPM1, TPR, TPRG1L, TRA2B, TRAM2, TRAP1, TRAPPC10, TRAPPC14, TRIM2, TRIM23, TRIM28, TRIM37, TRIM42, TRIM59, TRIO, TRIP10, TRIP12, TRMT13, TRRAP, TSEN15, TSPAN3, TSPYL1, TSPYL4, TSR1, TTI2, TTPAL, TTYH1, TUBA1A, TUBA1B, TUBB2A, TUBB2B, TUBB3, TUBB4B, TUFM, TULP4, TWF1, TWIST1, TXN2, TXNDC5, TXNRD1, U2SURP, UAP1, UBE2D1, UBE2D3, UBE2E2, UBE2E3, UBE2H, UBE2K, UBE2Q1, UBE2V1, UBE3C, UBL3, UBN1, UBXN1, UBXN2B, UBXN4, UBXN6, UCK2, UFM1, UGDH, UGT2B17, UGT8, UHMK1, UHRF2, ULBP2, ULK1, UNC13A, UNC5C, UPF1, UQCC6, UQCRFS1, URM1, USE1, USP16, USP19, USP36, USP37, USP5, USP9X, UTP11, UTP15, UTP25, UTP6, VAMP3, VAPA, VASH1, VAV3, VCAM1, VCF1, VEGFA, VEZT, VGLL4, VHL, VIM, VKORC1L1, VPS13B, VPS13C, VPS33A, VPS35L, VPS36, VPS37A, VPS41, VPS45, VTA1, VWA8, VWC2L, WDFY2, WDR11, WDR12, WDR17, WDR26, WDR33, WDR62, WDR74, WDR75, WDR82, WFDC6, WHR1, WLS, WNK2, WNK3, WNT4, WNT5A, WSB2, WWTR1, XBP1, XK, XPO1, XPO7, XPOT, XRCC1, XRCC2, XRN2, YAE1, YAP1, YARS1, YBX3, YES1, YKT6, YRDC, YTHDC1, YTHDF1, YWHAE, YWHAG, YWHAH, YWHAQ, YWHAZ, YY2, ZBTB10, ZBTB21, ZBTB24, ZBTB33, ZBTB34, ZBTB38, ZBTB39, ZBTB4, ZBTB5, ZC3H12C, ZC3H15, ZC3H8, ZCRB1, ZDHHC20, ZDHHC24, ZDHHC6, ZEB1, ZFAND5, ZFHX3, ZFHX4, ZFP36L1, ZFP36L2, ZFP90, ZFP91, ZFPL1, ZFPM1, ZFX, ZHX1, ZIC5, ZMAT2, ZMAT3, ZMPSTE24, ZMYND8, ZNF106, ZNF134, ZNF148, ZNF200, ZNF214, ZNF224, ZNF227, ZNF256, ZNF257, ZNF264, ZNF268, ZNF286A, ZNF324, ZNF324B, ZNF333, ZNF367, ZNF384, ZNF418, ZNF45, ZNF507, ZNF512B, ZNF516, ZNF543, ZNF578, ZNF583, ZNF585B, ZNF587B, ZNF609, ZNF610, ZNF629, ZNF638, ZNF652, ZNF654, ZNF699, ZNF700, ZNF711, ZNF736, ZNF763, ZNF770, ZNF772, ZNF793, ZNF80, ZNF850, ZNRF1, ZSCAN16, ZSCAN29, ZXDB

Column: 40659_2025_641_MOESM5_ESM.xlsx-S17_TG_Set_3_Up_3-Table_S17_Target_genes_derived_from_Mienturnet_database_for_DA_miRNAs_derived_from_set_3_up
Genes (1376): ABCC6, ABCE1, ABCF2, ABHD2, ABI2, ABL2, ACKR5, ACOX1, ACSL6, ACTC1, ACTR2, ACTR3B, ACVR2A, ADAM9, ADK, ADO, ADORA3, ADPRHL1, ADRA2B, AFDN, AFF4, AGO1, AGO2, AGO4, AGPAT5, AGTRAP, AHNAK2, AIFM1, AIFM2, AIG1, AKAP11, AKIRIN1, AKR1B10, AKT3, ALDH3B1, ALDH5A1, ALG9, AMER1, AMMECR1L, AMOT, AMOTL1, AMOTL2, ANAPC13, ANKFY1, ANKMY1, ANKRA2, ANKRD13B, ANKRD18A, ANKRD36, ANKRD65, AP2B1, AP2M1, AP3M1, AP4S1, AP5S1, AP5Z1, APLN, APLP2, APP, APRT, ARCN1, ARF1, ARF3, ARFGAP1, ARHGAP12, ARHGAP32, ARHGAP44, ARHGDIA, ARHGEF12, ARHGEF6, ARID2, ARID3A, ARIH1, ARMC12, ARPP19, ARSL, ASB16, ASB3, ASCC1, ASGR2, ASH1L, ASXL1, ATAD5, ATG14, ATG9A, ATM, ATOSA, ATP13A3, ATP2A2, ATP2B1, ATP5MC3, ATP6V0E1, ATP6V1C1, ATP9A, ATXN7L3B, AURKAIP1, AVL9, AXIN2, AZIN1, B3GNT2, B3GNT5, B4GALT1, B4GALT5, BAG4, BAHD1, BAMBI, BAX, BAZ2A, BBS5, BCAS4, BCCIP, BCL11B, BCL2, BCL2L12, BCL7A, BCL9, BECN1, BEX1, BHLHE40, BIRC5, BLMH, BLOC1S4, BLTP3A, BRAT1, BSG, BSPRY, BTAF1, BTBD1, BTBD7, BTG2, BTN3A2, BTN3A3, BTRC, BZW1, C1QBP, C2CD4B, CA8, CACNA1A, CACUL1, CADPS2, CALCOCO2, CALHM5, CALU, CAMK2D, CAMK2G, CAMK4, CAMKV, CAMSAP1, CAND1, CANX, CAPZA1, CAPZA2, CARD10, CARM1, CASK, CASKIN1, CASP3, CBFA2T3, CBX2, CBX3, CBX4, CBX6, CBY1, CCDC117, CCDC152, CCDC71L, CCDC80, CCDC83, CCDC88C, CCN2, CCND1, CCND2, CCND3, CCNE1, CCNE2, CCNF, CCNT1, CCNT2, CCR4, CD180, CD200, CD274, CD2AP, CD44, CDADC1, CDC25A, CDC27, CDC37L1, CDC42, CDC42SE2, CDC7, CDCA4, CDCA8, CDH1, CDK1, CDK17, CDK2, CDK4, CDK6, CDKN1A, CDS2, CDV3, CELF1, CELSR3, CEP152, CEP350, CEP55, CEP89, CFDP1, CFL2, CHAC1, CHD1, CHEK1, CHIC1, CHMP3, CHMP4B, CHMP7, CHPF, CHST15, CKAP4, CKAP5, CLCC1, CLCN6, CLEC2D, CLIC5, CLIP4, CLSPN, CLU, CLUH, CMKLR1, CMTM4, CMTM6, CNKSR3, COIL, COLGALT1, COP1, CPEB2, CPEB3, CPEB4, CPNE1, CPOX, CPSF7, CREBL2, CREBRF, CREG1, CREM, CRIM1, CRK, CRKL, CRY2, CSDE1, CSF1, CSNK1E, CSNK1G1, CTDSPL, CTNNB1, CTSC, CUL2, CUL3, CXCL11, CYB561A3, CYBA, CYCS, CYLD, CYP26B1, CYP51A1, DARS2, DBF4, DCAF17, DCTN4, DCTN5, DCUN1D1, DDA1, DDAH1, DDB1, DDIT4, DDOST, DDX3X, DDX3Y, DDX5, DECR1, DENND6A, DENR, DHCR24, DHFR, DHX30, DHX37, DHX40, DHX8, DIAPH1, DICER1, DIS3, DLC1, DLGAP3, DLL4, DMPK, DMRT2, DMTF1, DNAAF3, DNAJA1, DNAJB13, DNAJB14, DNAJC10, DNAJC5, DNAJC9, DNMT1, DNPEP, DOCK11, DPP8, DPY19L3, DPYSL2, DPYSL5, DSG2, DYNLL2, DYNLT3, DYRK3, E2F3, E2F7, ECHS1, ECT2, EDC3, EDC4, EED, EEF1A1, EFNB2, EFTUD2, EIF1AX, EIF2A, EIF2AK2, EIF2B2, EIF2S1, EIF2S3, EIF3I, EIF4A1, EIF5B, ELAVL3, ELK1, ELK4, ELOVL4, ELOVL5, EMC7, EML4, EN2, ENPP4, ENTPD1, ENTPD6, ENTPD7, ENTREP3, EP300, EPB41, EPG5, EPHB2, EPM2AIP1, ERCC1, EREG, ERI1, ERLIN1, ERLIN2, ESM1, ESYT1, ETFRF1, ETNK1, ETS1, ETV3, EXT1, EZH1, EZH2, F2, FADD, FAM13B, FAM229B, FAM81B, FAM8A1, FAM91A1, FANCC, FANCF, FANCL, FASN, FASTKD4, FAXC, FBXL18, FBXL20, FBXO30, FBXO44, FBXO45, FCF1, FEM1B, FGF2, FGF5, FGFR1OP2, FGFR4, FKBP1A, FLCN, FLOT2, FOXA1, FOXG1, FOXK1, FOXN2, FOXO1, FOXO3, FRAT2, FRS2, FRYL, FUCA1, FURIN, FUT2, FYCO1, FYRD1, FYTTD1, FZD6, FZD9, GAB1, GABARAP, GABARAPL1, GABPA, GALNT1, GAN, GANAB, GAPVD1, GARIN1A, GATAD2A, GATAD2B, GCLC, GCSAM, GDI2, GGA3, GIGYF1, GLCE, GLP2R, GNA13, GNAI2, GNAL, GNAS, GNAT1, GNB1, GNG12, GNL3L, GOLGA1, GOLGA8B, GOLM2, GOSR1, GPAT4, GPATCH8, GPR180, GPR27, GPR75-ASB3, GPRC5A, GRAMD2B, GRB2, GRIN2B, GSG1, GSK3B, GSTCD, GTF2E2, GTF3C3, GXYLT1, GZF1, H2BC21, H3C15, H6PD, HABP4, HAS2, HAUS3, HCFC2, HDAC4, HDGF, HEBP2, HERC4, HEYL, HHIPL1, HIC2, HIGD1A, HMBOX1, HMG20A, HMGA1, HMGN2, HMGXB4, HNF1A, HNRNPA1, HNRNPA1L2, HNRNPA2B1, HNRNPC, HNRNPDL, HNRNPH3, HNRNPK, HNRNPM, HNRNPU, HOXA10, HOXA3, HOXC8, HPRT1, HSD3B7, HSP90AA1, HSP90AB1, HSPA1B, HSPA4, HSPA4L, HSPA8, HSPE1-MOB4, HSPH1, HTR7, HUS1, HYOU1, IDH1, IER2, IER5, IFIH1, IFNAR2, IFNE, IFNG, IFNGR2, IFT38, IFT74, IKZF2, IKZF4, IL11, IL1A, IL21R, ILF3, INPP5F, INSR, IP6K3, IPO9, IPPK, IQCB1, IRAK1BP1, IREB2, IRF4, ITGA2, ITGA4, ITGA6, ITGB3, ITPR1, IVNS1ABP, JADE2, JADE3, JAK1, JARID2, JDP2, JOSD1, JPT2, JUP, KANK1, KATNAL1, KBTBD6, KCTD3, KCTD5, KDM3A, KDR, KIF11, KIF23, KIF3B, KIF5B, KIFC1, KLC2, KLF10, KLF2, KLHDC10, KLHL15, KLHL21, KLHL40, KLHL42, KMT2C, KMT2D, KPNA1, KPNA3, KPNA6, KRABD4, KREMEN1, KRT33B, L2HGDH, LACTB2, LAMC1, LAMP2, LANCL1, LARP1, LCLAT1, LCOR, LCP1, LDLR, LHFPL2, LIF, LIFR, LIMA1, LIN28B, LIN7C, LIN9, LITAF, LLPH, LMBR1L, LPCAT1, LRIF1, LRIG2, LRPPRC, LRRC15, LRRC3C, LRRC41, LRRC57, LRRC8B, LRRC8D, LRRFIP2, LSM11, LSM14A, LTBP2, LUC7L3, LURAP1L, LUZP1, LYPLAL1, LYRM2, LZTR1, MAFK, MAP2K1, MAP2K3, MAP2K4, MAP3K7, MAP4K2, MAPK1, MAPK8, MAPKAPK2, MARCHF4, MARCHF6, MARCKS, MARCKSL1, MARK4, MAST3, MATCAP2, MATR3, MBD4, MBD6, MCFD2, MCL1, MCPH1, MDH1, MEAK7, MED1, MED11, MED13, MED14, MED18, MED23, MED29, MESD, METTL18, MFAP3, MFN2, MGAT2, MGLL, MGST3, MIA3, MIB1, MIER3, MIGA1, MINK1, MIS18A, MKRN3, MKX, MLLT6, MLXIP, MMP9, MOB4, MOGAT1, MPHOSPH9, MPP1, MRO, MRPL38, MRPL40, MRPS11, MRPS16, MRPS27, MSANTD4, MSL1, MT-ND6, MTA1, MTCH2, MTDH, MTF2, MTFR1L, MTHFR, MTMR3, MTMR4, MTMR6, MTPAP, MTR, MTSS1, MTTP, MUC17, MXI1, MYBL2, MYC, MYCBP2, MYLIP, MYLK3, MYO1F, MYO5A, MZT1, N4BP1, N4BP2, NAA25, NAA30, NAB1, NACC2, NAGS, NAP1L1, NAPG, NCKAP1, NCOA3, NCOR2, NDEL1, NDFIP1, NDUFA12, NEDD4, NEDD9, NEGR1, NEK8, NFAT5, NFE2L1, NFIC, NFYA, NFYB, NLE1, NNT, NOL4L, NOTCH1, NOTCH2, NPM1, NR2C2, NR2F2, NR6A1, NRBP1, NRIP1, NSMCE3, NUCKS1, NUDT11, NUDT9, NUFIP2, NUP160, NUP210, NUP214, NUP50, OCRL, ODF2L, OGA, OGT, OIP5, OPHN1, ORC4, ORC6, OSBPL3, OSCAR, OTP, OTUB1, OTUD4, OTUD7A, PABIR2, PAFAH1B1, PAFAH1B2, PAG1, PAGR1, PAK1, PAK2, PAK3, PALM2AKAP2, PAM, PANK1, PARVG, PATJ, PAWR, PBRM1, PCDH10, PCGF5, PCMT1, PCMTD2, PCYT1A, PDCD1, PDCD10, PDCD4, PDE4D, PDIA6, PDIK1L, PDZD8, PEBP4, PEDS1, PEDS1-UBE2V1, PEG10, PER2, PEX12, PEX13, PFN1, PGD, PGGT1B, PGM3, PGPEP1, PHC3, PHF12, PHF13, PHF19, PHKA1, PHLDA1, PHLDB3, PHLPP2, PHTF2, PHYHIP, PI4K2B, PIAS2, PICALM, PIGR, PIK3C2B, PIK3R1, PIK3R2, PIM1, PIP4P1, PISD, PKM, PLAG1, PLAGL2, PLCB1, PLEKHA1, PLEKHB2, PLEKHM3, PLEKHO2, PLPBP, PLPP3, PLRG1, PLSCR1, PLSCR4, PLXDC1, PLXNA1, PNISR, PNKD, PNMA1, PNMA3, PNPLA6, PNPO, PNRC2, POLDIP3, POLE4, POLL, POLQ, POLR2E, POLR3E, POLR3G, POM121, POM121C, POP4, POU2AF1, POU2F1, PPARGC1B, PPIG, PPIL1, PPIL2, PPIP5K2, PPM1A, PPM1D, PPM1H, PPP1CB, PPP1CC, PPP1R11, PPP1R12A, PPP1R12C, PPP1R15B, PPP1R2, PPP2R1B, PPP2R5C, PPP3CB, PPP3R1, PPP3R2, PPP6C, PPP6R3, PPT1, PPTC7, PRCP, PRDM1, PRDM4, PRDX3, PREPL, PRICKLE2, PRKAA1, PRKAB1, PRKAB2, PRKAR1A, PRKAR2A, PRKCD, PRPF8, PRPS1, PRRC2C, PRSS21, PSAT1, PSKH1, PSMB5, PSMC1, PSMD7, PTAFR, PTAR1, PTBP1, PTBP3, PTCHD1, PTCHD3, PTP4A1, PTPRD, PTPRJ, PURA, PURB, PWWP2A, PXDN, PXMP2, PXMP4, QRFPR, QRICH1, QSOX1, RAB10, RAB11FIP2, RAB15, RAB18, RAB1A, RAB1B, RAB21, RAB23, RAB3IP, RAB40B, RAC1, RACGAP1, RAD23B, RAE1, RALGAPB, RAMAC, RANBP10, RAP1B, RAP2C, RAPGEF6, RAPGEFL1, RAPH1, RARB, RASA1, RASAL2, RASEF, RASGRP3, RASSF2, RASSF5, RBBP6, RBM14, RBM27, RBM3, RBM41, RBPJ, RCAN3, RCOR1, RECK, REL, RELT, RESF1, RETREG3, REV3L, REXO1, REXO2, RFK, RFX6, RHOV, RIF1, RIMS3, RIPOR2, RLIM, RNF122, RNF135, RNF138, RNF149, RNF168, RNF220, RNF34, RNF38, RNH1, RNMT, RNPS1, ROCK2, RPA2, RPL14, RPL27A, RPL32, RPL36, RPL39, RPLP0, RPRD1B, RPRD2, RPS12, RPS27A, RPS3, RPS3A, RPS5, RPS6, RPS6KA3, RPS6KB1, RPTN, RRM2, RS1, RTN4, RUBCN, RUBCNL, RUNDC3B, RUNX1T1, RUNX2, S100PBP, S1PR1, SACS, SAE1, SALL1, SAMTOR, SBF1, SBK1, SBNO1, SCAMP4, SCAMP5, SCCPDH, SCD5, SCMH1, SCML2, SCN11A, SCN9A, SDE2, SDF2L1, SEC24A, SEC61A1, SEC61A2, SELENOI, SEM1, SEMA6A, SENP3, SERBP1, SERPINC1, SERPINE1, SESTD1, SETD1B, SETD3, SETD5, SF3B3, SFT2D1, SFXN1, SH3BP4, SH3GL1, SH3PXD2A, SH3TC2, SHOC2, SHROOM3, SIAH2, SIDT2, SIK1, SIKE1, SIRT4, SIX4, SKI, SKIDA1, SLC1A5, SLC25A12, SLC25A22, SLC25A29, SLC25A38, SLC25A42, SLC25A44, SLC29A1, SLC2A3, SLC35C1, SLC35E2B, SLC35E4, SLC35G2, SLC38A7, SLC39A1, SLC39A14, SLC39A9, SLC4A7, SLC7A5, SLC9A1, SLC9A6, SLC9D1, SLCO1B3, SLCO3A1, SLFN5, SMAD1, SMAD2, SMAD3, SMAD7, SMARCE1, SMDT1, SMUG1, SMURF1, SNAI1, SNAI2, SNAPC4, SNCG, SNRNP40, SNRPB2, SNTB2, SNX11, SNX16, SNX2, SOBP, SOCS1, SOCS3, SOCS5, SOWAHC, SOX12, SOX4, SP4, SPAG16, SPRED1, SPTLC1, SRCIN1, SREBF1, SREK1, SRPK1, SRPRA, SRPRB, SRSF1, SRSF7, SSRP1, SSU72, ST3GAL5, STARD5, STARD7, STAU1, STK38, STK4, STRADB, STRIP1, STRN, STT3B, STX12, STX16, STX17, STXBP1, STXBP3, SUN1, SUN2, SUPT16H, SUPT3H, SUZ12, SVOP, SYAP1, SYNJ1, SYNJ2BP, SYNRG, SYPL1, SZRD1, TAB2, TADA2B, TAF13, TAF4B, TANGO6, TANK, TAOK1, TARBP2, TARDBP, TASP1, TBC1D10B, TBC1D14, TBC1D20, TBC1D24, TBCCD1, TBL1XR1, TBPL1, TBR1, TCAF2, TCF3, TCP1, TEAD1, TECPR2, TEF, TENT4B, TEP1, TERF2, TET3, TFAP2A, TFB1M, TFDP1, TGFA, TGFB1, TGFBR3, TGIF2, TGOLN2, THAP6, THOC2, THRA, THRAP3, TIMM13, TIMM8A, TKT, TKTL1, TLE4, TLK1, TLL1, TM4SF1, TM7SF3, TM9SF2, TM9SF3, TMC7, TMED2, TMEM100, TMEM109, TMEM119, TMEM120B, TMEM135, TMEM138, TMEM161B, TMEM245, TMEM43, TMEM50A, TMEM63B, TMEM69, TMEM92, TNFRSF10B, TNFSF9, TNPO3, TNRC6A, TNRC6B, TOB2, TOMM5, TP53, TPD52, TPM2, TPM3, TPRG1L, TRA2A, TRA2B, TRAF3IP2, TRAK1, TRAM1, TRAPPC1, TRAPPC10, TRAPPC3L, TRIM14, TRIM23, TRIM29, TRIM35, TRIM72, TRMT9B, TRPM3, TRUB2, TSC22D2, TSPAN11, TSPAN3, TSPYL1, TTC1, TTC19, TTLL5, TUBB, TUBB2A, TUBB4A, TWF1, TXLNA, TXNDC5, TXNIP, TXNRD3, U2SURP, UACA, UBE2D2, UBE2D3, UBE2H, UBE2I, UBE2NL, UBE2Q1, UBE2Q2, UBE2V1, UBE3B, UBE3C, UBE4A, UBN1, UBN2, UBR3, UBXN1, UBXN4, UGT2B4, ULK2, UQCRC1, URB2, USH1G, USP15, USP3, USP31, USP37, USP42, USP48, USP53, UTP15, UVSSA, UXT, VAPA, VASH1, VAV2, VCF1, VCL, VDAC2, VEGFA, VIM, VIPR1, VOPP1, VPS13A, VPS26C, VPS33A, VPS33B, VPS35, VPS41, VPS4A, VSIR, WAC, WDFY2, WDR13, WDR5, WDR82, WEE1, WIPI2, WNK3, WNT7B, WT1, XKR7, XKR9, XPO1, XPR1, XTBD1, YIPF6, YRDC, YTHDC1, YTHDC2, YWHAH, YWHAQ, ZBTB10, ZBTB16, ZBTB33, ZBTB34, ZBTB39, ZBTB5, ZC2HC1C, ZC3H12C, ZCCHC14, ZCCHC24, ZCCHC3, ZCRB1, ZDHHC16, ZDHHC20, ZEB2, ZFAND5, ZFHX4, ZFP28, ZFP36L1, ZMAT3, ZMPSTE24, ZMYND8, ZNF146, ZNF200, ZNF217, ZNF264, ZNF267, ZNF275, ZNF284, ZNF367, ZNF391, ZNF449, ZNF460, ZNF506, ZNF507, ZNF543, ZNF582, ZNF585B, ZNF620, ZNF622, ZNF668, ZNF682, ZNF687, ZNF691, ZNF704, ZNF780B, ZNF829, ZNF844, ZNF878, ZNF91, ZNRF1, ZNRF2, ZNRF3, ZSCAN29, ZXDB
